Paper: PMC12145827
Gene lists read by software from the paper's tables and supplementary files (Rummagene). Names were converted to human gene symbols, whatever the organism studied; row order is not kept.

Column: mmc1.docx-8-Gene
Genes (10): CAV2, CD36, COL4A1, COL4A2, DKK1, FABP4, GREM2, MCAM, PPP1R14A, TFPI2
